Paper: PMC11304522
Source: Rummagene, which extracts columns of genes from supplementary tables. Genes are given as human symbols even where the study used another organism, and not in the table's order.

Column: SC-015-D4SC03338H-s001.pdf-34-N1
Genes (5): C3 C4A C5 C6 C2
